Gene lists read by software from the paper's tables and supplementary files (Rummagene). Names were converted to human gene symbols, whatever the organism studied; row order is not kept.

Genes (11): CYP46A1 GPLD1 ENTPD2 MOXD1 PCYT1A MAOA ACAD10 CYB5B ARG1 METTL6 CPT1C
Column: 41598_2024_77875_MOESM2_ESM.xlsx-Sperm-Supplementary_3_DEG_related_to_Sperm

Genes (26): SYNJ2 CA11 NAA25 FTO HDHD2 EBPL RPIA MTHFD1L MAN2A1 PIK3C3 SESN1 MBOAT7 CYB561 OXCT1 HSD17B7 LYPLA2 DHFR RRM2 GSTT2 PDPR PNPLA5 ESCO2 L2HGDH GALNT15 SORD CES1
Column: 41598_2024_77875_MOESM2_ESM.xlsx-Sertoli-Supplementary_3_DEG_related_to_Sertoli_cell

Paper: PMC11522476
